Source: Rummagene, which extracts columns of genes from supplementary tables. Genes are given as human symbols even where the study used another organism, and not in the table's order.

Genes (89): ACLY, ACSL4, ACTB, ADM, ANGPT1, ANGPT2, APAF1, ARNT, ATP5F1A, AURKA, B2M, BCL2L11, BIRC3, BMI1, CA9, CASP2, CASP7, CASP9, CCL2, CCND2, CCND3, CDC20, CDH2, CFLAR, COX5A, CPT2, DDB2, DDIT3, DKC1, DSP, E2F4, EPO, ERCC3, ERCC5, ETS2, FASLG, FGF2, FLT1, FOXC2, G6PD, GADD45G, GAPDH, GPD2, GSC, HMOX1, HPRT1, IGFBP3, IGFBP5, IGFBP7, KDR, KRT14, LDHA, LIG4, LPL, MAP2K1, MAP2K3, MAPK14, MCM2, MKI67, NOL3, OCLN, PFKL, PGF, PINX1, POLB, PPP1R15A, RPLP0, SERPINB2, SERPINF1, SKP2, SLC2A1, SNAI1, SNAI2, SNAI3, SOD1, SOX10, STMN1, TBX2, TEK, TEP1, TERF1, TERF2IP, TINF2, TNKS, TNKS2, UQCRFS1, VEGFC, WEE1, XIAP
Column: mmc2.xlsx-Profiler_Data-Gene
Caption: its effects, a targeted cancer-pathway gene array analysis was conducted (See STAR methods and **Table S1**)  Table S1. RT2 Cancer Pathway Profiler Data, related to STAR Methods

Paper: PMC9713373
